Paper: PMC5634881 (part 6 of 7)
Gene lists read by software from the paper's tables and supplementary files (Rummagene). Names were converted to human gene symbols, whatever the organism studied; row order is not kept.

Column: 13059_2017_1321_MOESM2_ESM.xlsx-MXE-Table_S2A_3_List_of_transcripts_having_mutually_exclusive_exon_alternative_splicing_events_in_Ct-ERβ_cells
Caption: specific effects that are independent of interfering with the activity of the latter [16, **2**]  Alternative splicing events in Ct-ERβ cells. (XLSX 850 kb)
Genes (1212): AAMP, AASS, ABAT, ABCB10, ABCC1, ABCC3, ABCD4, ABHD12, ABHD3, ABHD4, ACAA1, ACAD10, ACAP2, ACBD4, ACHE, ACLY, ACOX3, ACOXL, ACP1, ACRV1, ACSL3, ACSS1, ACSS2, ACTR3, ACY1, ADAM15, ADAM22, ADAP1, ADARB1, ADCK1, ADCK2, ADCY6, ADGRB2, ADGRV1, ADPGK, ADPRHL1, AFG1L, AFMID, AGAP1, AGBL3, AGFG1, AGO2, AGTPBP1, AHI1, AK2, AK4, AK8, AKAP8, AKIP1, AKIRIN1, ALG1, ALG13, AMDHD2, ANKFY1, ANKRD13C, ANKRD27, ANKRD28, ANKRD36C, ANKS1B, ANKS6, ANXA2, ANXA5, ANXA9, AOPEP, AP1S3, AP2A2, AP4E1, APBB2, APEH, APMAP, ARFGEF3, ARHGAP19, ARHGAP27, ARHGAP32, ARHGAP4, ARHGEF10L, ARHGEF9, ARID1B, ARIH2, ARMC9, ARMH3, ARPC4-TTLL3, ARRDC1, ASAP2, ASL, ATE1, ATF7IP2, ATP5MC1, ATP5PO, ATP6AP1, ATP6AP2, ATP7B, ATP8A1, ATP8B1, ATP9A, ATP9B, ATR, ATRX, ATXN2, ATXN2L, ATXN3, AUP1, AVL9, AXIN1, AZIN1, B3GLCT, B4GALNT1, B4GALT4, B4GALT6, B9D2, BABAM1, BACE1, BANP, BARD1, BAZ2B, BBOF1, BBS9, BCAS3, BCKDHA, BCL2L11, BCL7B, BCLAF3, BDP1, BFSP1, BID, BMAL1, BMAL2, BMP7, BMPR1A, BORA, BORCS8, BRAP, BRD8, BRMS1L, BSCL2, BSPRY, BTBD9, BTN2A2, BTRC, C12orf75, C1QTNF6, C1orf50, C6orf52, CA12, CAB39L, CACNA1D, CACNA1H, CACNG4, CADM1, CALCOCO1, CAMKK2, CANX, CAPRIN2, CARD19, CARF, CARMIL1, CASP8, CASP8AP2, CAST, CATSPER2, CATSPERB, CBX7, CCAR1, CCDC122, CCDC150, CCDC170, CCDC183, CCDC24, CCDC66, CCDC77, CCDC88C, CCM2, CCNL2, CCPG1, CCSER1, CCT6A, CD55, CDC25C, CDC5L, CDC7, CDK14, CDK18, CDK5RAP1, CDK7, CELSR3, CENATAC, CENPH, CENPN, CEP135, CEP164, CEP295, CEP57L1, CERCAM, CERKL, CFAP20DC, CHCHD2, CHD1L, CIB1, CIB3, CIZ1, CLASRP, CLMN, CLN3, CLPP, CLPTM1L, CMC2, CNNM1, CNOT2, CNOT4, CNOT8, CNTRL, COA1, COA8, COG3, COG7, COL11A2, COL18A1, COMMD10, COMMD3, COMMD9, COP1, COPE, COPZ2, COQ3, COQ9, CORO1B, COX10, CPLANE1, CRACDL, CRELD1, CRELD2, CRLS1, CRPPA, CRTC2, CSAD, CSNK1D, CSTPP1, CTBP1, CTC1, CTDSPL2, CTPS2, CTTN, CTU2, CUL5, CWF19L1, CXorf38, CYB5B, CYB5R4, CYB5R5, CYBC1, CYRIB, DAG1, DAGLB, DAP3, DBNL, DCLRE1C, DCP2, DCUN1D4, DCXR, DDAH2, DDIAS, DDR1, DDX19B, DDX41, DDX43, DDX55, DEAF1, DEK, DENND1A, DENND2B, DHCR24, DHRS4, DHRS4L2, DHRS7B, DIAPH2, DICER1, DIP2A, DISC1, DIXDC1, DLG1, DLG5, DLST, DMKN, DMTF1, DMXL1, DMXL2, DNAH14, DNAH7, DNAI4, DNAJC15, DNM2, DOCK4, DOCK9, DOP1A, DOP1B, DPH5, DPM1, DPP7, DPP8, DPY19L4, DRC10, DSTYK, DTNB, DUSP12, DUSP22, DUT, DYNC2H1, DYNLL1, EBPL, ECE1, EDA2R, EDEM1, EDEM2, EDNRA, EEF2KMT, EEIG1, EEIG2, EFCAB13, EFCAB6, EGLN1, EIF3A, EIF4G1, ELF5, ELMO3, ELMOD3, ELOVL5, ELP3, ELP6, EML2, EML3, EML6, ENDOV, ENO3, ENOSF1, ENOX2, ENTPD5, ENTPD6, EPB41L1, EPB41L5, EPHA10, EPHB4, EPM2A, EPS8L1, EPS8L2, ERBB3, ERBB4, ERBIN, ERCC6L2, ERGIC3, ERMARD, ERP44, ESR1, ESRP2, ESYT2, ETFA, ETHE1, EXOSC7, FAM120A, FAM149A, FAM169A, FAM185A, FAM193A, FAM228B, FAM47E, FANCG, FANCI, FANCM, FARP2, FBH1, FBP1, FBXL13, FBXL19, FBXL2, FBXO22, FBXW4, FBXW8, FCHO1, FCHSD2, FCSK, FGD4, FGFR1, FGFR2, FGFR4, FGGY, FIG4, FKBP10, FLAD1, FLCN, FLVCR1, FLYWCH2, FMO5, FNBP1, FNBP1L, FNDC3A, FNDC3B, FOXK2, FOXN2, FOXP1, FRA10AC1, FRS2, FSD1L, FXR2, FYN, GALNT14, GALNT2, GALT, GATB, GBA1, GCC2, GFPT1, GIGYF2, GINS1, GIPC1, GLCE, GLRX3, GLS, GMPPB, GNPTAB, GNPTG, GOLGA4, GOPC, GPATCH2, GPATCH2L, GPCPD1, GPHN, GPHRA, GPR137B, GPR158, GRAMD4, GREB1, GRTP1, GSDMB, GSN, GSS, GSTO2, GSTZ1, GTF2F2, GTF3C5, GYG2, HACL1, HAPSTR1, HARS1, HAUS1, HAUS2, HBP1, HCFC1R1, HDAC10, HDAC11, HDAC3, HDAC5, HDX, HELZ2, HERC6, HHAT, HJURP, HK1, HM13, HMGN1, HMGN2, HNRNPAB, HNRNPC, HNRNPF, HS1BP3, HSCB, HSD11B1L, HSF4, ICA1L, ICMT, IDH3G, IFI27L1, IFT122, IFT172, IFTAP, IGSF9, IKBKB, IKZF3, IL11RA, IL17RB, IL1R1, ILF3, IMPA1, INIP, INTS7, INTS9, IQCH, IQCK, IQUB, IRAK1, IRF3, IRF5, IRF7, ISYNA1, ITGB1BP1, ITGB5, ITGB6, ITPK1, ITPR1, ITSN2, JADE3, JOSD2, JTB, KANSL3, KAT6B, KCNMA1, KDELR2, KDM4B, KDM6A, KIAA0232, KIAA1958, KIAA2012, KIF13A, KIF21A, KIF24, KIF27, KIF2C, KIF9, KIFC3, KIZ, KLC2, KLC4, KLHL8, KNL1, KPNA6, KRI1, KYAT1, LARGE1, LARP1B, LCA5L, LCMT1, LDHA, LDLR, LDLRAD3, LDLRAD4, LETMD1, LGMN, LIMD1, LIMS1, LIN52, LIN7B, LIPA, LLGL2, LMLN, LMO7, LNPK, LRCH3, LRCH4, LRRC20, LRRCC1, LRRFIP1, LSM14B, LSR, LTAP1, LTBP2, LTBP4, LTBR, LYPD6B, LYPLA1, LYRM1, LZTR1, MACF1, MAEA, MALRD1, MAN2B1, MANBA, MAP2K2, MAP2K5, MAP3K13, MAP3K5, MAP4K4, MAPK10, MAPK14, MAPKBP1, MARCHF3, MARCHF7, MAST4, MATN2, MAVS, MBD1, MBD3, MBD5, MBNL1, MBNL3, MBOAT2, MCC, MCCC2, MCRIP2, MDM4, MECP2, MED1, MEF2A, MEGF6, MEGF8, MELK, METAP1, METTL26, METTL2B, METTL4, METTL6, METTL8, MFF, MFSD8, MICAL1, MIER1, MINDY3, MIPOL1, MISO1, MKRN1, MLH3, MLPH, MMAB, MMGT1, MND1, MOCOS, MOK, MPDU1, MPHOSPH9, MPZL1, MRNIP, MRPL21, MRPL33, MRPL48, MRPL9, MRPS15, MRPS18A, MRRF, MRTFB, MSH3, MSI2, MTERF4, MTHFD1, MTHFSD, MTMR2, MVB12A, MXD4, MYB, MYCBP, MYO5C, MYO6, MZF1, N4BP2L1, N4BP2L2, NAAA, NADK, NAPB, NAT1, NBAS, NBEA, NBEAL2, NBN, NCOA2, NCOA3, NCOR1, NDRG3, NDUFA10, NDUFAF6, NDUFS4, NDUFS8, NEDD4, NEK1, NEK6, NEMF, NEURL1B, NFATC2IP, NFATC3, NFIB, NFIC, NFS1, NFYC, NHERF1, NIN, NINJ1, NINL, NOP16, NOXA1, NPC2, NPHP4, NPLOC4, NPR2, NPTN, NR2C1, NSD1, NSD2, NSDHL, NSMAF, NSMF, NSUN6, NUCB2, NUDCD2, NUDT22, NUMA1, NUP214, NUP54, NUP85, NUP88, NVL, OBSCN, ODF2, OFD1, OGFOD3, OSBPL1A, OSBPL5, OSBPL6, OSGEPL1, P2RX2, PAAF1, PACRGL, PAFAH1B2, PALLD, PAQR3, PAQR6, PARP8, PARPBP, PATJ, PAX5, PBX3, PCBP3, PCCA, PCCB, PCED1A, PCK2, PCMT1, PDCD2L, PDE9A, PDK1, PDXDC1, PER2, PET100, PFKFB4, PGAP2, PGAP3, PGCKA1, PGS1, PHAF1, PHF1, PHF20, PHLPP2, PIGF, PIGG, PIGK, PIGN, PIGO, PIGP, PILRB, PITHD1, PKHD1, PKIB, PKP4, PLAUR, PLEKHA5, PLEKHA6, PLEKHA7, PLEKHB2, PLEKHN1, PMF1-BGLAP, PNKP, POC1B, POC5, POF1B, POLE2, POLR2H, POMGNT1, POMK, POU2F1, PPFIA1, PPHLN1, PPIA, PPIL3, PPP1R13B, PPP1R1A, PPP1R1C, PPP1R8, PPP2R1A, PPP6R2, PPP6R3, PRDM5, PRDX2, PREX1, PRIMPOL, PRKAR2A, PRKN, PRKRIP1, PRMT2, PROM2, PRPF40B, PRR5-ARHGAP8, PRRC2C, PRRG2, PSG4, PSMA4, PSMA7, PSMD11, PSMD4, PSMD9, PSME1, PSME3, PSMF1, PSPH, PTK2, PTPN1, PTPN12, PTPN3, PTPRE, PTPRF, PTPRU, PUM2, PUM3, PUS1, QKI, QTMAN, R3HDM1, RAB11FIP3, RAB1A, RAB4B, RAB7A, RABAC1, RABEP2, RABGAP1, RACK1, RAD51C, RAD51D, RAD9A, RALB, RALGAPA2, RALGPS1, RALGPS2, RALY, RANBP10, RANBP17, RANBP2, RANBP3, RAPGEF1, RAPGEF2, RAPH1, RARA, RARG, RASA3, RBFOX2, RBM23, RBM47, RBM6, RBSN, RCC2, RCE1, RCOR3, RELA, RELCH, RERG, RESF1, RET, RETSAT, REX1BD, RFC2, RHBDD1, RHBG, RHOT1, RHPN2, RIBC1, RIC8B, RICTOR, RIMS2, RING1, RIPPLY3, RMDN1, RMND5B, RNF114, RNF121, RNF135, RNF138, RNF144B, RNF170, RNF8, RNPEP, RNPEPL1, RPL11, RPL18, RPL21, RPL8, RPN1, RPRD2, RPS12, RPS21, RPS28, RPS5, RPS6KA5, RPTOR, RREB1, RRM2B, RSPH4A, RUSC1, RUVBL2, SAE1, SARS2, SAT2, SAXO4, SCAF8, SCARB1, SCP2, SCPEP1, SCRIB, SCUBE2, SDCCAG8, SEC24C, SELENBP1, SELENOT, SEMA4C, SEPTIN2, SETD4, SFI1, SFMBT1, SFXN5, SGMS1, SGSM2, SH2D3A, SH3BGRL2, SH3BP5, SH3KBP1, SHC1, SHOC2, SHTN1, SIDT1, SIDT2, SIGIRR, SIL1, SIPA1L1, SIRT5, SIRT6, SKP1, SLBP, SLC12A8, SLC16A14, SLC16A4, SLC16A9, SLC20A2, SLC25A1, SLC25A13, SLC25A15, SLC25A17, SLC25A21, SLC25A36, SLC25A40, SLC25A45, SLC29A2, SLC2A11, SLC2A13, SLC2A8, SLC30A6, SLC35D4, SLC38A9, SLC39A11, SLC44A2, SLC4A5, SLC4A8, SLC50A1, SLC66A1, SLC67A1, SLC6A6, SLC6A8, SLC6A9, SLC71A1, SLC9A5, SLC9D1, SLMAP, SLX9, SMARCC1, SMARCD2, SMC4, SMCHD1, SMG1, SMG5, SMUG1, SNAP25, SND1, SNF8, SNX5, SOBP, SOD1, SPAG1, SPATS2, SPATS2L, SPDEF, SPIDR, SPIN1, SPINT2, SPMAP2, SPOP, SQSTM1, SREBF1, SRF, SRPK2, SS18, ST3GAL3, ST3GAL4, ST6GALNAC5, ST7L, ST8SIA6, STAG1, STAP2, STARD10, STARD3, STK10, STK26, STOML2, STX12, STX3, STXBP2, STYXL1, SUN1, SURF1, SYNE2, SYNE4, SYT7, SYTL1, SYVN1, SZRD1, TACC3, TADA3, TAF1C, TAF1D, TAF4, TAF6L, TAFAZZIN, TANC1, TANGO2, TAOK3, TARDBP, TARS3, TASOR, TASOR2, TASP1, TATDN1, TATDN3, TBC1D1, TBC1D12, TBC1D14, TBC1D15, TBC1D32, TBC1D9B, TBCD, TCF7L2, TCTN2, TDP1, TFDP2, TGM2, THRB, TIMM50, TK2, TKT, TLR5, TM7SF2, TMC4, TMEM116, TMEM131, TMEM131L, TMEM14B, TMEM14C, TMEM164, TMEM175, TMEM218, TMEM40, TMEM63C, TMEM65, TMPO, TMTC1, TMTC4, TNFRSF25, TNFSF13, TNNT2, TNRC18, TNRC6A, TNRC6B, TNS3, TOMM40L, TOP3A, TOR3A, TP53I13, TP73, TPK1, TPM2, TRAF2, TRAF3, TRAM2, TRANK1, TRAPPC8, TRAPPC9, TRDMT1, TRIM33, TRIM37, TRIM41, TRIM5, TRIP6, TRMT1, TRMT10B, TRMT2B, TRPC1, TRPM4, TRUB1, TSC1, TSC22D2, TSC22D4, TSEN2, TSEN34, TSLIG1, TSNARE1, TSPAN14, TSPAN17, TSPAN3, TTC13, TTC17, TTC21A, TTC39A, TTLL1, TUBD1, TXLNA, TXNDC15, TXNRD1, TYK2, TYW5, UACA, UBA2, UBAP1, UBE2D1, UBE2Q2, UBE3C, UBXN11, UBXN2A, UBXN2B, UGGT1, UIMC1, ULK2, ULK3, ULK4, UPF3A, UPF3B, USE1, USF2, USF3, USP10, USP13, USP15, USP20, USP3, USP37, USP43, USP48, VAMP7, VAV3, VEGFB, VEZT, VIRMA, VMP1, VPS13D, VPS16, VPS28, VPS35L, VRK2, VWDE, WAPL, WASF1, WASF3, WASHC2C, WBP2, WDR17, WDR4, WDR43, WDSUB1, WHRN, WIPF2, XPNPEP1, XPNPEP3, YIPF3, YY1AP1, ZBTB10, ZBTB25, ZBTB48, ZBTB8A, ZCWPW1, ZDHHC11, ZDHHC9, ZFYVE21, ZFYVE26, ZFYVE27, ZGRF1, ZHX3, ZMAT4, ZMYM5, ZMYND8, ZNF106, ZNF257, ZNF280D, ZNF354A, ZNF420, ZNF438, ZNF506, ZNF561, ZNF564, ZNF568, ZNF587, ZNF592, ZNF611, ZNF664, ZNF691, ZNF721, ZNF724, ZNF77, ZNF827, ZNG1A, ZSCAN18, ZSCAN20, ZSWIM5, ZSWIM7, ZYG11A, ZZZ3

Column: 13059_2017_1321_MOESM2_ESM.xlsx-MXE-Unnamed_1
Caption: specific effects that are independent of interfering with the activity of the latter [16, **2**]  Alternative splicing events in Ct-ERβ cells. (XLSX 850 kb)
Genes (1216): AAMP, AASS, ABAT, ABCB10, ABCC1, ABCC3, ABCD4, ABHD12, ABHD3, ABHD4, ACAA1, ACAD10, ACAP2, ACBD4, ACHE, ACLY, ACOX3, ACOXL, ACP1, ACRV1, ACSL3, ACSS1, ACSS2, ACTR3, ACY1, ADAM15, ADAM22, ADAP1, ADARB1, ADCK1, ADCK2, ADCY6, ADGRB2, ADGRV1, ADPGK, ADPRHL1, AFG1L, AFMID, AGAP1, AGBL3, AGFG1, AGO2, AGTPBP1, AHI1, AK2, AK4, AK8, AKAP8, AKIP1, AKIRIN1, ALG1, ALG13, AMDHD2, ANKFY1, ANKRD13C, ANKRD27, ANKRD28, ANKRD36C, ANKS1B, ANKS6, ANXA2, ANXA5, ANXA9, AOPEP, AP1S3, AP2A2, AP4E1, APBB2, APEH, APMAP, ARFGEF3, ARHGAP19, ARHGAP27, ARHGAP32, ARHGAP4, ARHGEF10L, ARHGEF9, ARID1B, ARIH2, ARMC9, ARMH3, ARPC4-TTLL3, ARRDC1, ASAP2, ASL, ATE1, ATF7IP2, ATP5MC1, ATP5PO, ATP6AP1, ATP6AP2, ATP7B, ATP8A1, ATP8B1, ATP9A, ATP9B, ATR, ATRX, ATXN2, ATXN2L, ATXN3, AUP1, AVL9, AXIN1, AZIN1, B3GLCT, B4GALNT1, B4GALT4, B4GALT6, B9D2, BABAM1, BACE1, BANP, BARD1, BAZ2B, BBOF1, BBS9, BCAS3, BCKDHA, BCL2L11, BCL7B, BCLAF3, BDP1, BFSP1, BID, BMAL1, BMAL2, BMP7, BMPR1A, BORA, BORCS8, BORCS8-MEF2B, BRAP, BRD8, BRMS1L, BSCL2, BSPRY, BTBD9, BTN2A2, BTRC, C12orf75, C1QTNF6, C1orf50, C6orf52, CA12, CAB39L, CACNA1D, CACNA1H, CACNG4, CADM1, CALCOCO1, CAMKK2, CANX, CAPRIN2, CARD19, CARF, CARMIL1, CASP8, CASP8AP2, CAST, CATSPER2, CATSPERB, CBX7, CCAR1, CCDC122, CCDC150, CCDC163, CCDC170, CCDC183, CCDC24, CCDC66, CCDC7, CCDC77, CCDC88C, CCM2, CCNL2, CCNQ, CCPG1, CCSER1, CCT6A, CD55, CDC25C, CDC5L, CDC7, CDK14, CDK18, CDK5RAP1, CDK7, CELSR3, CENATAC, CENPH, CENPN, CEP135, CEP164, CEP295, CEP57L1, CERCAM, CERKL, CFAP20DC, CHCHD2, CHD1L, CIB1, CIB3, CIZ1, CLASRP, CLMN, CLN3, CLPP, CLPTM1L, CMC2, CNNM1, CNOT2, CNOT4, CNOT8, CNTRL, COA1, COA8, COG3, COG7, COL11A2, COL18A1, COMMD10, COMMD3, COMMD9, COP1, COPE, COPZ2, COQ3, COQ9, CORO1B, COX10, CPLANE1, CRACDL, CRELD1, CRELD2, CRLS1, CRPPA, CRTC2, CSAD, CSNK1D, CSTPP1, CTBP1, CTC1, CTDSPL2, CTPS2, CTTN, CTU2, CUL5, CWF19L1, CXorf38, CYB5B, CYB5R4, CYB5R5, CYBC1, CYRIB, DAG1, DAGLB, DAP3, DBNL, DCLRE1C, DCP2, DCUN1D4, DCXR, DDAH2, DDIAS, DDR1, DDX19B, DDX41, DDX43, DDX55, DEAF1, DEK, DENND1A, DENND2B, DHCR24, DHRS11, DHRS4, DHRS4L2, DHRS7B, DIAPH2, DICER1, DIP2A, DISC1, DIXDC1, DLG1, DLG5, DLST, DMKN, DMTF1, DMXL1, DMXL2, DNAH14, DNAH7, DNAI4, DNAJC15, DNM2, DOCK4, DOCK9, DOP1A, DOP1B, DPH5, DPM1, DPP7, DPP8, DPY19L4, DRC10, DSTYK, DTNB, DUSP12, DUSP22, DUT, DYNC2H1, DYNLL1, EBPL, ECE1, EDA2R, EDEM1, EDEM2, EDNRA, EEF2KMT, EEIG1, EEIG2, EFCAB13, EFCAB6, EGLN1, EIF3A, EIF4G1, ELF5, ELMO3, ELMOD3, ELOVL5, ELP3, ELP6, EML2, EML3, EML6, ENDOV, ENO3, ENOSF1, ENOX2, ENTPD5, ENTPD6, EPB41L1, EPB41L5, EPHA10, EPHB4, EPM2A, EPS8L1, EPS8L2, ERBB3, ERBB4, ERBIN, ERCC6L2, ERGIC3, ERMARD, ERP44, ESR1, ESRP2, ESYT2, ETFA, ETHE1, EXOSC7, FAM120A, FAM149A, FAM169A, FAM185A, FAM193A, FAM47E, FANCG, FANCI, FANCM, FARP2, FBH1, FBP1, FBXL13, FBXL19, FBXL2, FBXO22, FBXW4, FBXW8, FCHO1, FCHSD2, FCSK, FGD4, FGFR1, FGFR2, FGFR4, FGGY, FIG4, FKBP10, FLAD1, FLCN, FLVCR1, FLYWCH2, FMO5, FNBP1, FNBP1L, FNDC3A, FNDC3B, FOXK2, FOXN2, FOXP1, FRA10AC1, FRS2, FSD1L, FXR2, FYN, GALNT14, GALNT2, GALT, GATB, GBA1, GCC2, GFPT1, GGNBP2, GIGYF2, GINS1, GIPC1, GLCE, GLRX3, GLS, GMPPB, GNPTAB, GNPTG, GOLGA4, GOPC, GPATCH2, GPATCH2L, GPCPD1, GPHN, GPHRA, GPR137B, GPR158, GRAMD4, GREB1, GRTP1, GSDMB, GSN, GSS, GSTO2, GSTZ1, GTF2F2, GTF3C5, GYG2, HACL1, HAPSTR1, HARS1, HAUS1, HAUS2, HBP1, HCFC1R1, HDAC10, HDAC11, HDAC3, HDAC5, HDX, HERC6, HHAT, HJURP, HK1, HM13, HMGN1, HMGN2, HNRNPAB, HNRNPC, HNRNPF, HS1BP3, HSCB, HSD11B1L, HSF4, ICA1L, ICMT, IDH3G, IFI27L1, IFT122, IFT172, IFTAP, IGSF9, IKBKB, IKZF3, IL11RA, IL17RB, IL1R1, ILF3, IMPA1, INIP, INTS7, INTS9, IQCH, IQCK, IQUB, IRAK1, IRF3, IRF5, IRF7, ISYNA1, ITGB1BP1, ITGB5, ITGB6, ITPK1, ITPR1, ITSN2, JADE3, JOSD2, JTB, KANSL3, KAT6B, KCNMA1, KDELR2, KDM4B, KDM6A, KIAA0232, KIAA1958, KIF13A, KIF21A, KIF24, KIF27, KIF2C, KIF9, KIFC3, KIZ, KLC2, KLC4, KLHL8, KNL1, KPNA6, KRI1, KYAT1, LARGE1, LARP1B, LCA5L, LCMT1, LDHA, LDLR, LDLRAD3, LDLRAD4, LETMD1, LGMN, LIMD1, LIMS1, LIN52, LIN7B, LIPA, LLGL2, LMLN, LMO7, LNPK, LRCH3, LRCH4, LRRC20, LRRCC1, LRRFIP1, LSM14B, LSR, LTAP1, LTBP2, LTBP4, LTBR, LYPD6B, LYPLA1, LYRM1, LZTR1, MACF1, MAEA, MALRD1, MAN2B1, MANBA, MAP2K2, MAP2K5, MAP3K13, MAP3K5, MAP4K4, MAPK10, MAPK14, MAPKBP1, MAST4, MATN2, MAVS, MBD1, MBD3, MBD5, MBNL1, MBNL3, MBOAT2, MCC, MCCC2, MCRIP2, MDM4, MECP2, MED1, MEF2A, MEGF6, MEGF8, MELK, METAP1, METTL26, METTL2B, METTL4, METTL6, METTL8, MFF, MFSD8, MIA, MICAL1, MIER1, MINDY3, MIPOL1, MISO1, MKRN1, MLH3, MLPH, MMAB, MMGT1, MND1, MOCOS, MOK, MPDU1, MPHOSPH9, MPZL1, MRNIP, MRPL21, MRPL33, MRPL45, MRPL48, MRPL9, MRPS15, MRPS18A, MRRF, MRTFB, MSH3, MSI2, MTERF4, MTHFD1, MTHFSD, MTMR2, MVB12A, MXD4, MYB, MYCBP, MYO5C, MYO6, MZF1, N4BP2L1, N4BP2L2, NAAA, NADK, NAPB, NAT1, NBAS, NBEA, NBEAL2, NBN, NBPF12, NCOA2, NCOA3, NCOR1, NDRG3, NDUFA10, NDUFA7, NDUFAF6, NDUFS4, NDUFS8, NEDD4, NEK1, NEK6, NEMF, NEURL1B, NFATC2IP, NFATC3, NFIB, NFIC, NFS1, NFYC, NHERF1, NIN, NINJ1, NINL, NOP16, NOXA1, NPC2, NPHP4, NPLOC4, NPR2, NPTN, NR2C1, NSD1, NSD2, NSDHL, NSMAF, NSMF, NSUN6, NUCB2, NUDCD2, NUDT22, NUDT3, NUMA1, NUP214, NUP54, NUP85, NUP88, NVL, OBSCN, ODF2, OFD1, OGFOD3, OSBPL1A, OSBPL5, OSBPL6, OSGEPL1, OTUD7B, P2RX2, PAAF1, PACRGL, PAFAH1B2, PALLD, PAQR3, PAQR6, PARP8, PARPBP, PATJ, PAX5, PBX3, PCBP3, PCCA, PCCB, PCED1A, PCK2, PCMT1, PDCD2L, PDE9A, PDK1, PDXDC1, PER2, PET100, PFKFB4, PGAP2, PGAP3, PGCKA1, PGS1, PHAF1, PHF1, PHF20, PHLPP2, PIGF, PIGG, PIGK, PIGN, PIGO, PIGP, PILRB, PITHD1, PKHD1, PKIB, PKP4, PLAUR, PLEKHA5, PLEKHA6, PLEKHA7, PLEKHB2, PLEKHN1, PNKP, POC1B, POC5, POF1B, POLE2, POLR2H, POLR2J3, POMGNT1, POU2F1, PPFIA1, PPHLN1, PPIA, PPIL3, PPP1R13B, PPP1R1A, PPP1R1C, PPP1R8, PPP2R1A, PPP4R3B, PPP6R2, PPP6R3, PRDM5, PRDX2, PREX1, PRIMPOL, PRKAR2A, PRKN, PRKRIP1, PRMT2, PROM2, PRPF40B, PRR5-ARHGAP8, PRRC2C, PRRG2, PSG4, PSMA4, PSMA7, PSMD11, PSMD4, PSMD9, PSME1, PSME3, PSMF1, PSPH, PTK2, PTPN1, PTPN12, PTPN3, PTPRE, PTPRF, PTPRU, PUM2, PUM3, PUS1, QKI, QTMAN, R3HDM1, RAB11FIP3, RAB1A, RAB7A, RABAC1, RABEP2, RABGAP1, RACK1, RAD51C, RAD51D, RAD9A, RALB, RALGAPA2, RALGPS1, RALGPS2, RALY, RANBP10, RANBP17, RANBP2, RANBP3, RAPGEF1, RAPGEF2, RAPH1, RARA, RARG, RASA3, RBFOX2, RBM23, RBM47, RBM6, RBSN, RCC2, RCE1, RCOR3, RELA, RELCH, RERG, RESF1, RET, RETSAT, REX1BD, RFC2, RHBDD1, RHBG, RHOT1, RHPN2, RIBC1, RIC8B, RICTOR, RIMS2, RING1, RIPPLY3, RMDN1, RMND5B, RNF114, RNF121, RNF135, RNF138, RNF144B, RNF170, RNF8, RNPEP, RNPEPL1, RPL11, RPL18, RPL21, RPL8, RPN1, RPRD2, RPS12, RPS21, RPS28, RPS5, RPS6KA5, RPTOR, RREB1, RRM2B, RSPH4A, RUSC1, RUVBL2, SAE1, SARS2, SAT2, SAXO4, SCAF8, SCARB1, SCP2, SCPEP1, SCRIB, SCUBE2, SDCCAG8, SEC24C, SELENBP1, SEMA4C, SETD4, SFI1, SFMBT1, SFXN5, SGMS1, SGSM2, SH2D3A, SH3BGRL2, SH3BP5, SH3KBP1, SHC1, SHOC2, SHTN1, SIDT1, SIDT2, SIGIRR, SIL1, SIPA1L1, SIRT5, SIRT6, SKP1, SLBP, SLC12A8, SLC16A14, SLC16A4, SLC16A9, SLC20A2, SLC25A1, SLC25A13, SLC25A15, SLC25A17, SLC25A21, SLC25A36, SLC25A40, SLC25A45, SLC29A2, SLC2A11, SLC2A13, SLC2A8, SLC30A6, SLC35D4, SLC38A9, SLC39A11, SLC44A2, SLC4A5, SLC4A8, SLC50A1, SLC66A1, SLC67A1, SLC6A6, SLC6A8, SLC6A9, SLC71A1, SLC9A5, SLC9D1, SLMAP, SLX9, SMARCC1, SMARCD2, SMC4, SMCHD1, SMG1, SMG5, SMUG1, SNAP25, SND1, SNF8, SNX5, SOBP, SOD1, SPAG1, SPATS2, SPATS2L, SPDEF, SPIDR, SPIN1, SPINT2, SPMAP2, SPOP, SQSTM1, SREBF1, SRF, SRPK2, SS18, ST3GAL3, ST3GAL4, ST6GALNAC5, ST7L, ST8SIA6, STAG1, STAP2, STARD10, STARD3, STK10, STOML2, STX12, STX3, STXBP2, STYXL1, SUN1, SURF1, SYNE2, SYNE4, SYT7, SYTL1, SYVN1, SZRD1, TACC3, TADA3, TAF1C, TAF1D, TAF4, TAF6L, TANC1, TANGO2, TAOK3, TARDBP, TARS3, TASOR, TASOR2, TASP1, TATDN1, TATDN3, TBC1D1, TBC1D12, TBC1D14, TBC1D15, TBC1D3, TBC1D32, TBC1D9B, TBCD, TCF7L2, TCTN2, TDP1, TFDP2, TGM2, THRB, TIMM50, TK2, TKT, TLR5, TM7SF2, TMC4, TMEM116, TMEM131, TMEM131L, TMEM14B, TMEM14C, TMEM164, TMEM175, TMEM218, TMEM40, TMEM63C, TMEM65, TMPO, TMTC1, TMTC4, TNFRSF25, TNFSF13, TNNT2, TNRC18, TNRC6A, TNRC6B, TNS3, TOMM40L, TOP3A, TOR3A, TP53I13, TP73, TPK1, TPM2, TPTE, TRAF2, TRAF3, TRAM2, TRANK1, TRAPPC8, TRAPPC9, TRDMT1, TRIM33, TRIM37, TRIM41, TRIM5, TRIP6, TRMT1, TRMT10B, TRMT2B, TRPC1, TRPM4, TRUB1, TSC1, TSC22D2, TSC22D4, TSEN2, TSEN34, TSLIG1, TSNARE1, TSPAN14, TSPAN17, TSPAN3, TTC13, TTC17, TTC21A, TTC39A, TTLL1, TUBD1, TXLNA, TXNDC15, TXNRD1, TYK2, TYW5, UACA, UBA2, UBAP1, UBE2D1, UBE2Q2, UBE3C, UBXN11, UBXN2A, UBXN2B, UGGT1, UIMC1, ULK2, ULK3, ULK4, UPF3A, UPF3B, USE1, USF2, USF3, USP10, USP13, USP15, USP20, USP3, USP37, USP43, USP48, VAMP7, VAV3, VEGFB, VEZT, VIRMA, VMP1, VPS13D, VPS16, VPS28, VPS35L, VRK2, VWDE, WAPL, WASF1, WASF3, WASHC2C, WBP2, WDR17, WDR4, WDR43, WDSUB1, WHRN, WIPF2, XPNPEP1, XPNPEP3, YIPF3, YY1AP1, ZBTB10, ZBTB25, ZBTB48, ZBTB8A, ZCWPW1, ZDHHC11, ZDHHC9, ZFYVE21, ZFYVE26, ZFYVE27, ZGRF1, ZHX3, ZMAT4, ZMYM5, ZMYND8, ZNF106, ZNF257, ZNF280D, ZNF354A, ZNF420, ZNF438, ZNF506, ZNF561, ZNF564, ZNF568, ZNF587, ZNF592, ZNF611, ZNF664, ZNF691, ZNF721, ZNF724, ZNF77, ZNF827, ZNG1A, ZSCAN18, ZSCAN20, ZSWIM5, ZSWIM7, ZYG11A, ZZZ3

Column: 13059_2017_1321_MOESM2_ESM.xlsx-A5S-Table_S2A_4_List_of_transcripts_having_alternative_5_splice_site_events_in_Ct-ERβ_cells
Caption: specific effects that are independent of interfering with the activity of the latter [16, **2**]  Alternative splicing events in Ct-ERβ cells. (XLSX 850 kb)
Genes (335): ABCA7, ABCG1, ABTB1, ACAA1, ACTL6A, ADAMTS19, ADGRF4, AKR1E2, ALS2CL, ANAPC4, ANKHD1, ANO9, AOC2, APRT, ARHGEF5, ARIH2, ASB9, ATF7, ATG4C, ATOSA, ATP2C1, AURKA, AZIN2, BCL9, BCLAF3, BEND7, BOC, BRF1, BRPF1, BUD23, CABYR, CAMK2D, CAPS, CAPS2, CCDC120, CCDC191, CD151, CDAN1, CDK17, CDK18, CENATAC, CENPK, CEP164, CEP170, CES2, CFAP20DC, CFAP410, CHD9, CHRD, CHTF18, CLASRP, CLDN12, CLEC16A, CLK4, CLPTM1L, CNKSR1, CNOT8, CNTROB, COMMD4, CPEB3, CPLANE1, CPNE1, CPS1, CRAMP1, CSAD, CTDSP2, CTIF, CTNND1, CYRIB, DAG1, DALRD3, DDX51, DGLUCY, DIS3L2, DISC1, DMKN, DMPK, DNAH14, DPAGT1, DYNC2I1, EDA, ELMOD3, EMC6, ENPP3, ENSA, ENTPD4, ENY2, EOGT, EPN3, ERMAP, ESAM, ESYT3, ETFRF1, EVA1C, EYA4, FAAP100, FAM149B1, FAM185A, FASTK, FBLIM1, FBXL19, FBXL2, FBXW2, FBXW5, FCSK, FGFR1, FIGNL1, FNTA, FNTB, FRMD6, GAA, GABPB1, GARNL3, GBP3, GPX3, GRHPR, GTF3C1, GUK1, HAUS4, HECTD4, HEXA, HM13, HMGB1, HNRNPH1, HNRNPH3, HPS1, HSD3B7, HYI, IDH3G, IFI27L1, IFI35, IFI44, IFT81, IKZF2, ILKAP, INTS11, INTS4, INTS6L, INTS8, ITGA3, JADE2, KANSL2, KAT2A, KAT6B, KBTBD2, KLC1, KLHL17, KLHL24, KRI1, LARP1, LCLAT1, LETMD1, LIG1, LMBR1L, LRRCC1, MADD, MAN2A2, MAP3K9, MAPRE3, MATR3, MECR, MGLL, MIB2, MIER1, MIGA2, MLXIPL, MMP19, MORC2, MRFAP1L2, MRNIP, MRPL11, MRPL38, MRPL55, MRPL9, MTCH1, MTRF1, MXD3, NADK, NCEH1, NCK1, NDUFAF6, NDUFAF7, NEBL, NEIL2, NEMP1, NFATC4, NFIB, NFS1, NGLY1, NIT1, NME4, NOL3, NPHP1, NPIPA1, NPRL2, NSD3, NUB1, NUBP2, NUP35, NUP98, NXPE3, OBSCN, OCIAD1, ODF2, OGFOD2, OMA1, ORC4, OS9, PACRGL, PAN2, PANK2, PARD3B, PARPBP, PASK, PBX4, PCBP3, PCDH7, PDCD6, PIDD1, PLEC, PLEKHH3, PML, POLR2G, POMT1, PPP1R12A, PPP2R2A, PPP4C, PRMT1, PROM2, PTBP3, PTGER3, PTPN4, PVR, RAB3IP, RABGGTB, RABL2A, RABL2B, RAD52, RAI14, RALGPS1, RAP1B, RAPGEF2, RAPGEFL1, RASA4B, RBBP5, RBMS2, RNF123, RNF38, RPL7A, RPS2, RPS6KB2, RPS6KL1, RRP8, RWDD2B, SAAL1, SAMD4A, SAMD9L, SCAPER, SDR39U1, SEMA4A, SEPTIN12, SERF2, SGCB, SH2B1, SHMT2, SLC11A2, SLC25A17, SLC25A37, SLC2A6, SLC52A2, SMARCB1, SPATA6L, SPEF2, SPEG, SSBP1, STARD3, SYTL4, TACC1, TAFAZZIN, TARBP2, TEX9, THAP5, THBS3, THBS4, THNSL1, TIA1, TIRAP, TLE1, TLE3, TM9SF1, TMBIM4, TMBIM6, TMEM134, TMEM177, TMEM218, TMEM33, TPCN1, TRAPPC4, TRERF1, TRIM24, TRIM5, TRIM7, TRMT10B, TRMT2B, TRNT1, TRRAP, TTC21A, TTC23, TTC31, TWNK, UBE2I, UBE2J2, UBQLN1, UBR3, UNC45A, UPRT, USF1, UTP4, VAMP7, VEZT, WDR31, WDR90, ZCWPW1, ZDHHC3, ZDHHC4, ZFAND4, ZFP62, ZNF182, ZNF528, ZNF596, ZNF688, ZNF707, ZNF783, ZNHIT1, ZSCAN9

Column: 13059_2017_1321_MOESM2_ESM.xlsx-A5S-Unnamed_1
Caption: specific effects that are independent of interfering with the activity of the latter [16, **2**]  Alternative splicing events in Ct-ERβ cells. (XLSX 850 kb)
Genes (332): ABCA7, ABCG1, ABTB1, ACAA1, ACTL6A, ADAMTS19, ADGRF4, AKR1E2, ALS2CL, ANAPC4, ANKHD1, ANO9, AOC2, APRT, ARHGEF5, ARIH2, ASB9, ATF7, ATG4C, ATOSA, ATP2C1, AURKA, BCL9, BCLAF3, BEND7, BOC, BRF1, BRPF1, BUD23, CABYR, CAMK2D, CAPS, CAPS2, CCDC120, CCDC191, CD151, CDAN1, CDK17, CDK18, CENATAC, CENPK, CEP164, CEP170, CES2, CFAP20DC, CFAP410, CHD9, CHRD, CHTF18, CLASRP, CLDN12, CLEC16A, CLK4, CLPTM1L, CNKSR1, CNOT8, CNTROB, COMMD4, CPEB3, CPLANE1, CPNE1, CPS1, CRAMP1, CSAD, CTDSP2, CTIF, CTNND1, CYP2D7, CYRIB, DAG1, DALRD3, DDX51, DGLUCY, DIS3L2, DISC1, DMKN, DMPK, DNAH14, DPAGT1, DYNC2I1, EDA, ELMOD3, EMC6, ENPP3, ENSA, ENTPD4, ENY2, EOGT, EPN3, ERMAP, ESAM, ESYT3, ETFRF1, EVA1C, EYA4, FAAP100, FAM149B1, FAM185A, FASTK, FBLIM1, FBXL19, FBXL2, FBXW2, FBXW5, FCSK, FGFR1, FIGNL1, FNTA, FNTB, FRMD6, GAA, GABPB1, GARNL3, GBP3, GPX3, GRHPR, GTF3C1, GUK1, HAUS4, HECTD4, HEXA, HM13, HMGB1, HNRNPH1, HNRNPH3, HPS1, HSD3B7, HYI, IDH3G, IFI27L1, IFI35, IFI44, IFT81, IKZF2, ILKAP, INTS11, INTS4, INTS6L, INTS8, ITGA3, JADE2, KANSL2, KAT2A, KAT6B, KBTBD2, KLC1, KLHL17, KLHL24, KRI1, LARP1, LCLAT1, LETMD1, LIG1, LMBR1L, LRRCC1, MADD, MAN2A2, MAP3K9, MAPRE3, MATR3, MECR, MGLL, MIB2, MIER1, MIGA2, MLXIPL, MMP19, MORC2, MRNIP, MRPL11, MRPL38, MRPL55, MRPL9, MTCH1, MTRF1, MXD3, NADK, NCEH1, NCK1, NDUFAF6, NDUFAF7, NEBL, NEIL2, NEMP1, NFATC4, NFIB, NFS1, NGLY1, NIT1, NME4, NOL3, NPHP1, NPRL2, NSD3, NUB1, NUBP2, NUP35, NUP98, NXPE3, OBSCN, OCIAD1, ODF2, OGFOD2, OMA1, ORC4, OS9, PACRGL, PAN2, PANK2, PARD3B, PARPBP, PASK, PBX4, PCBP3, PCDH7, PDCD6, PIDD1, PLEC, PLEKHH3, PML, POLR2G, POMT1, PPP1R12A, PPP2R2A, PPP4C, PRMT1, PROM2, PTBP3, PTGER3, PTPN4, PVR, RAB3IP, RABGGTB, RABL2A, RABL2B, RAD52, RAI14, RALGPS1, RAP1B, RAPGEF2, RAPGEFL1, RASA4B, RBBP5, RBMS2, RNF123, RNF38, RPL7A, RPS2, RPS6KB2, RPS6KL1, RRP8, RWDD2B, SAAL1, SAMD4A, SAMD9L, SCAPER, SDR39U1, SEMA4A, SERF2, SGCB, SH2B1, SHMT2, SLC11A2, SLC25A17, SLC25A37, SLC2A6, SLC52A2, SMARCB1, SPATA6L, SPEF2, SPEG, SSBP1, STARD3, STRADA, SYTL4, TACC1, TARBP2, TBC1D7, TEX9, THAP5, THBS3, THBS4, THNSL1, TIA1, TIRAP, TLE1, TLE3, TM9SF1, TMBIM4, TMBIM6, TMEM134, TMEM177, TMEM218, TMEM33, TPCN1, TRAPPC4, TRERF1, TRIM24, TRIM5, TRIM7, TRMT10B, TRMT2B, TRNT1, TRRAP, TTC21A, TTC23, TTC31, UBE2I, UBE2J2, UBQLN1, UBR3, UNC45A, UPRT, USF1, UTP4, VAMP7, VEZT, WDR31, WDR90, ZCWPW1, ZDHHC3, ZDHHC4, ZFAND4, ZFP62, ZNF182, ZNF528, ZNF596, ZNF688, ZNF707, ZNF783, ZNHIT1, ZSCAN9

Column: 13059_2017_1321_MOESM2_ESM.xlsx-A3S-Table_S2A_5_List_of_transcripts_having_alternative_3_splice_site_events_in_Ct-ERβ_cells
Caption: specific effects that are independent of interfering with the activity of the latter [16, **2**]  Alternative splicing events in Ct-ERβ cells. (XLSX 850 kb)
Genes (406): ABCC10, ABCC5, ACAD11, ACBD4, ACHE, ADAM8, ADGRD1, ADGRG1, AFDN, AGPAT3, AGTPBP1, AHDC1, ALG9, ANK3, ANKHD1, ANKS3, APBB3, APOL1, APOL3, APTX, ARFGAP2, ARIH2, ARL13B, ARPC1B, ASAH2B, ASNSD1, ASTN2, ASXL1, ASXL2, ATG16L2, ATXN2L, AUP1, B9D1, BAHD1, BCOR, BEND7, BEX3, BLM, BMP1, BOC, BPHL, BRCA1, BTN2A1, C14orf93, C1D, C1orf159, C8orf58, CACNA1H, CACNA2D2, CACNB3, CAMK2B, CAMK2D, CAPN10, CARF, CASP9, CCDC125, CCDC142, CCDC51, CCDC66, CCDC74B, CCNJ, CCNJL, CD44, CDK10, CENPE, CENPT, CENPV, CEP170B, CEP192, CEP70, CFAP119, CHKB, CHRD, CHTF18, CIART, CKMT1B, CLDND1, CMC2, CNKSR1, CNOT2, CNTROB, COASY, COBL, COPS3, CP, CPSF4, CXorf38, CYB561D1, CYB5R5, CYP4B1, DBF4B, DCAF11, DDIT3, DDX55, DEF8, DENND2B, DENND6B, DHX35, DIP2A, DMTF1, DNAAF3, DNAJB13, DNAJC10, DNAJC12, DNAJC25, DRC12, DRC4, DTWD1, DTX2, ECHDC2, EFNA4, EGFL8, EIF2AK2, EIF4ENIF1, ELMO2, ELOVL1, EMSY, ENDOV, ENO2, EPN1, EXOC7, FAM111A, FAM149A, FAM161A, FAM24B, FAM3A, FASTKD3, FAXDC2, FBF1, FCSK, FDXR, FGD3, FKBP1B, FOXM1, FOXP4, FSTL4, FXYD6, GABBR1, GARIN5A, GGT1, GHDC, GLS2, GMFB, GPC2, HAAO, HACE1, HCFC1, HDAC10, HDAC5, HERC6, HMBOX1, IFT122, IFT56, IL17RC, IL17RE, ILK, IMPDH1, ING4, INTS6, IP6K2, IQCN, IRF5, IRF7, ISG20, ISOC2, ITGB1BP1, ITGB7, JMJD6, KANSL3, KCTD15, KHDC4, KIF18B, KLHDC4, KRT80, LIME1, LMO7, LYPLAL1, MAN2C1, MAPK9, MARF1, MATN2, MECR, MEIS2, MGAT4B, MGRN1, MINK1, MORF4L2, MPP3, MPP4, MPV17, MST1, MST1R, MTERF4, MTFP1, MTHFSD, MTO1, MTRF1L, MUTYH, MVD, MYADM, MYL5, MYO7A, MYT1, NABP1, NAGK, NAGPA, NCKIPSD, NCOA7, NCOR2, NDRG4, NDUFA3, NDUFV1, NECAB3, NEO1, NFAT5, NFATC4, NOS1AP, NOXRED1, NPAS1, NPAS2, NR1H3, NREP, NUDT13, OFD1, ORC3, OSGEPL1, PANK4, PAPLN, PAQR6, PATZ1, PCGF3, PCID2, PER3, PGGHG, PHF1, PHYKPL, PIF1, PIKFYVE, PILRB, PKD1, PKD2, PLA2G15, PLA2G6, PLAGL1, PLEKHG2, PNPLA7, POLH, POMZP3, PON2, PPIP5K1, PPP2R2A, PPP6R3, PRMT1, PRMT7, PROCA1, PROSER3, PRRC2C, PRSS23, PRXL2B, PSAP, PSG5, PSMA3, PXN, QKI, RACGAP1, RAD51C, RAD52, RALGAPB, RANBP10, RAP1GAP, RASAL1, RASAL2, RBM23, RBM33, RBM42, RBM5, RBM6, RELA, REPS1, REX1BD, REXO5, RGS3, RHEBL1, RHOT2, RIPOR1, RNASEH2B, RNF181, RNF216, RNF32, RNF44, RNH1, RPGR, RPGRIP1, RPL22L1, RPP14, RPS6KA4, RPS6KB2, RSRC2, RSRP1, RTEL1, RUNX1T1, SAMD4A, SBNO1, SCAMP1, SCAP, SCG5, SCML1, SCYL1, SCYL3, SEC16B, SEC62, SETD5, SF1, SH3TC1, SLC13A3, SLC25A29, SLC25A37, SLC26A6, SLC2A11, SLC35H1, SLC37A3, SLC38A6, SLC39A13, SLC67A2, SLC9A8, SMG7, SMPD1, SMPD3, SMPD4, SP100, SQSTM1, SRPK1, SRRT, SRSF5, ST6GALNAC4, STARD3, STK32C, STK36, STRN4, STXBP4, SUPT20H, SYNE3, SYTL2, SYTL5, TAF1C, TATDN3, TBC1D32, TCEA1, TCF20, TCF7L2, TCTN1, TCTN2, TENT4B, TERF2, TFIP11, TIAL1, TIRAP, TKT, TLE3, TMEM106C, TMEM116, TMEM234, TMEM263, TMEM91, TNFRSF25, TNK2, TPM1, TRERF1, TRIM26, TRIM6, TRMT10B, TSACC, TSNARE1, TTC31, TTC6, TUBGCP4, UBE2D3, UBR5, UBXN11, ULK3, UPF3A, UROS, USP20, VASH2, VDAC3, VPS54, WDR27, WDR90, WFS1, WNK1, XRCC3, YAF2, ZBTB37, ZCWPW1, ZNF124, ZNF133, ZNF138, ZNF143, ZNF346, ZNF419, ZNF517, ZNF561, ZNF692, ZNF7, ZNF711, ZNG1E
